Paper: PMC3918231
Gene lists read by software from the paper's tables and supplementary files (Rummagene). Names were converted to human gene symbols, whatever the organism studied; row order is not kept.

Column: 1471-2334-14-53-S3.docx-0-Cluster1
Caption: the D0 and later time points. The Expanded Discovery Set-1 demonstrated that 91% to **3**  Additional file 3Per Patient Evaluation of MF Robustness  Click here for file
Genes (7): C2, C3, C4A, C5, C6, C7, C9
